Paper: PMC7063807
Source: Rummagene, which extracts columns of genes from supplementary tables. Genes are given as human symbols even where the study used another organism, and not in the table's order.

Column: 13072_2020_333_MOESM5_ESM.xlsx-Sheet1-Unnamed_7
Caption: We found that BET inhibition suppressed expression of 36% of validated MITF target genes [4**5**]  Additional file 5: Table S2. The effect of BET inhibition on MITF-target gene expression. MITF target genes that are significantly (p < 0.05) down-regulated (yellow) or up-regulated (blue) by BET inhibition of Melb-a, 501MEL, or SK-MEL147 cells. MITF target genes that are affected by BET inhibition in all three cell lines are shown in bold type
Genes (190): AGPAT2 AHCYL2 AHNAK AMDHD2 AMOTL2 ANK2 ANKRD28 ANKRD40 APOD APOLD1 ARHGAP18 ARHGEF39 ARMH4 ART3 ASPH ATOH8 BBX BCL6 BMF BNIP2 BTF3L4 C1QTNF3 C1orf198 CAMK2D CAT CBX2 CCDC126 CCNB1 CEBPB CEMIP2 CHCHD6 CHKA CILK1 CITED2 COL11A2 COL9A1 COL9A3 COLGALT2 COMMD4 CROCC CYP2U1 CYREN D2HGDH DDX54 DENND2A DENND2D DENND4B DOCK10 DUSP6 DYNC2I2 ECE1 ECI1 EIF4B ERBB3 ERCC6 ERRFI1 ETV4 EXT1 FAM168B FAM174B FAM180B FEZ1 FGD4 FHIP2A FNBP1L GAA GAB2 GALNT11 GDF15 GNAI1 GNLY GOLGA7B GPR137B GPR143 GPR157 GPR161 GRN H2AZ2 HIPK2 HMGA1 HPGD HSF4 IFI16 IFT81 IGF1R IL17D INTS1 ISG20 ITPK1 JADE2 JUN KCNU1 KIF17 LAGE3 LAMC1 LIMCH1 LNX2 LPIN1 MAP1LC3B MAP3K9 MAPK3 MAPK8IP3 MCM2 MCOLN1 MICALL1 MID1 MSANTD3 MYLK3 NAGPA NBEA NDST1 NEDD4L NPLOC4 NRROS NUPR1 PAG1 PDK4 PI4K2B PIK3R3 PIMREG PKN3 PLAT PLD1 PLEKHB2 PLEKHG4 PLEKHH1 PLK1 PLP1 PRKAR1B PRMT2IP PSRC1 PYGL RAB4A RAD51D RAI14 RCCD1 RFTN2 RIPK4 RUBCNL SCARB2 SECISBP2L SERTAD2 SH2B3 SH3PXD2B SHC4 SKI SLAIN1 SLC1A4 SLCO5A1 SMPD1 SNX29 SNX8 SORBS1 SPC24 SPEF2 STARD10 STARD13 STAU2 STK17A SYNPO2 TCN2 TFAP4 TGIF2 THEM6 TM4SF19 TMEM109 TNFRSF19 TOMM34 TRIP13 TRPM1 TSPAN10 TSPAN4 TTC39A TTLL1 UGCG UNK USF2 UXS1 VGF VPS13C VPS18 WHRN ZAP70 ZBTB2 ZEB2 ZIC1 ZKSCAN1 ZNF114 ZNF579 ZNF703

Column: 13072_2020_333_MOESM5_ESM.xlsx-Sheet1-Unnamed_13
Genes (165): ABHD2 ACSF2 ACTR1B ADGRA3 ADISSP AHCYL2 ANK2 ANKRD28 ANKRD40 ARAP2 ARHGAP18 ARHGEF39 ARMH4 ASPH ATOH8 ATP9A B3GNT7 BMF BRCA1 C1QTNF1 C1QTNF3 CAPZA2 CAT CBLB CCNB1 CCND1 CDC25B CEBPB CEMIP2 CENPH CHAF1A CHKA CITED2 COL9A3 COMMD4 CROCC CYB561A3 CYP2U1 D2HGDH DDX39A DENND4B DNAL4 DOCK10 DYNC2I2 EFHD2 EPHA3 ESCO2 ETV4 EXT1 FAAP100 FADD FANCA FGFRL1 FNBP1L GALNT11 GDF15 GNAI1 GOLGA7B GPR137B GPRIN1 GRN HMGA1 HPDL HSPG2 IDH1 IFI16 IGF2BP3 INTS1 IQGAP3 ISG20 JADE2 JUN KIFC1 KIRREL1 KLF5 LAGE3 LAMC1 LIMCH1 LRP8 MAP1LC3B MAPK3 MAPK8IP3 MCAM MCM2 MID1 MSANTD3 MT1X MTMR14 MYOF NAGPA NARF NAV2 NCOA2 NHSL3 NRROS PAG1 PIK3IP1 PIK3R3 PIMREG PKN3 PLAT PLEKHG4 PLEKHH1 PLK1 PLP1 POC1A PRKAR1B PSRC1 PUM1 PYGL RAD51D RAI14 RCBTB1 RCC1 RMND5A RUBCNL RUNX3 SASH1 SDCBP SERINC5 SERPINE1 SH2B3 SH3PXD2B SHC4 SKI SLAIN1 SLC29A1 SLC35G2 SLC38A2 SLC5A6 SLC7A1 SLCO5A1 SMPD1 SNX29 SORBS1 SORBS2 SPC24 SPMIP4 SPRED1 SPRY4 STARD13 SYNPO2 TACC3 TCN2 TFAP4 TM4SF19 TMEM109 TMEM201 TMEM267 TMEM268 TNFRSF25 TRIP13 TSPAN4 TTLL1 TTLL12 UAP1L1 UPP1 USF2 UXS1 VPS18 ZBTB2 ZIC1 ZKSCAN1 ZNF114 ZNF213

Column: 13072_2020_333_MOESM4_ESM.xlsx-Sheet1-Unnamed_7
Caption: BET inhibition in Melb-a cells and 20–30% of eGenes in melanoma cells (Additional file **4**)  Additional file 4: Table S1. The effect of BET inhibition on E-gene expression. E-genes that are significantly (p < 0.05) down-regulated (yellow) or up-regulated (blue) by BET inhibition of Melb-a, 501MEL, or SK-MEL147 cells. E-genes that are affected by BET inhibition in all three cell lines are shown in bold type
Genes (116): ACVR2A AFG3L2 ALDH2 ANKRD27 AP1S1 ARCN1 ATE1 ATOX1 ATP6AP2 ATP6V0A1 ATP6V1B2 ATP7A ATR ATRN BCL2 BCL2L11 BNC2 BTD CDK4 CDKN2A CISD2 CTNNB1 CTNND1 CYP19A1 DCTN1 DIAPH1 DMXL2 DRD2 DST ECE1 EDA EDARADD EPG5 ERBB3 ERCC2 ERCC6 ERP44 FIG4 FSCN1 FZD4 GART GAS7 GNA11 GPR143 GPR161 HPS3 HSP90AA1 IRF4 IRS2 ITGB1 KITLG KNTC1 LMNA LVRN MBTPS1 MC1R MCM2 MDM2 MLPH MYC MYO6 NFIB NOTCH1 OAT OCA2 OPHN1 PAICS PEPD PFAS PIAS3 PICALM PMEL POLG PPARGC1A PPARGC1B PRKACA PTEN RAB17 RAB1A RAB27A RAPH1 RLBP1 RXRA SIK2 SLC1A4 SLC24A4 SLC24A5 SLC30A4 SLC3A2 SNAI2 SNAPIN SOX18 SOX5 SPAG9 STX12 STX17 SUFU SYTL2 TDO2 TERF2IP TFRC TGFB2 TINF2 TP53 TRIM24 TRPM1 TRPM7 TTC7A TYR TYRP1 USF2 USP13 VAC14 WDR12 WIPI1 ZEB2

Column: 13072_2020_333_MOESM4_ESM.xlsx-Sheet1-Unnamed_13
Genes (97): AFG3L2 ANXA2 ATE1 ATP6AP2 ATP6V0A1 ATP6V1B2 ATP7A ATRN BACE2 BCL2 BCL2L11 BLOC1S4 BMPR2 BNC2 BRCA1 BTD CLCN7 COL17A1 COL1A1 CTC1 CTNND1 DMXL2 DRD2 DST EDA EDN1 ENDOG FIG4 FLG FOXD3 FREM2 FZD4 GAS7 GCHFR GNAS GPER1 HELLS HES1 HPS4 HPS5 HSP90AA1 IL6 IRS2 KIT KNTC1 L1CAM LEF1 LMNA LRMDA LVRN MACROH2A2 MBTPS1 MCM2 MCOLN3 MEMO1 MLPH MMP14 MYC MYO6 MYRIP NFIB OAT OPHN1 PAICS PCBD1 PEPD PIAS3 PICALM POLA1 POLG PRKACA RAB27A RAB32 RAB36 RAB38 RLBP1 SASH1 SLC7A11 SNAI2 SNAPIN SOX10 SPAG9 SRC STX12 SUFU TBX2 TERF2IP TFAP2A TFRC TGFB2 TINF2 TRAPPC6A USF2 USP13 VANGL1 XPA ZEB1
